Paper: PMC12670555
Gene lists read by software from the paper's tables and supplementary files (Rummagene). Names were converted to human gene symbols, whatever the organism studied; row order is not kept.

Column: mmc1.pdf-2-FANCF; mmc3.pdf-110-FANCF
Genes (6): DNMT1, EMX1, EPHA3, RNF2, RUNX1, VEGFA
